Gene lists read by software from the paper's tables and supplementary files (Rummagene). Names were converted to human gene symbols, whatever the organism studied; row order is not kept.

Genes (431): AAAS AACS ACADS ACTR10 ACTR1A ADAMTS9 AGPAT2 AKT1 ALDOB ALMS1 ANAPC1 ANAPC7 ANKAR ANXA11 AP1M1 APC APOA4 APPL1 ARHGEF10 ARL2 ARL3 ARPC1B ATF5 ATG5 AURKC B9D2 BBS1 BBS5 BBS7 BCKDHB BCL2L1 BIRC6 BLTP1 BRAF BUD31 C2CD3 CAMK2G CASP3 CASP8 CATSPER4 CC2D1A CCDC120 CCDC14 CCDC15 CCDC60 CCDC68 CCDC77 CCDC88A CCDC88B CCHCR1 CCT4 CCT5 CCT8 CDC14A CDC42BPG CDH23 CDH3 CDK1 CDK11B CDK5RAP3 CENPE CENPF CEP104 CEP120 CEP126 CEP128 CEP131 CEP135 CEP152 CEP164 CEP170 CEP19 CEP192 CEP290 CEP295 CEP350 CEP41 CEP43 CEP44 CEP55 CEP57 CEP63 CEP70 CEP76 CEP78 CEP83 CEP89 CEP97 CETN1 CETN2 CFAP52 CFI CHUK CIB1 CKAP5 CLIC4 CLIP1 CMYA5 CNTN2 CNTNAP2 CNTROB COLEC10 CRB3 CREBZF CRISP1 CROCC CRYAB CSK CSNK1E CSNK2A1 CTNNB1 CTNND1 CUL1 CYB5B DCAF12 DCAF6 DCTN1 DCTN2 DCTN3 DCTN4 DCTN5 DCTN6 DCX DDHD2 DHRS1 DIS3L DNAL1 DNAL4 DPYS DYDC1 DYNC1H1 DYNC1LI1 DYNC1LI2 DYNLL1 DYNLL2 DYNLRB1 DYNLRB2 EDC4 EEA1 ENO2 EXOC3 EXOC6 EXOC7 FAM161A FAM161B FBF1 FBXW11 FBXW5 FLII FLOT1 FRY G6PD GALNTL5 GDI2 GIT1 GKAP1 GRB2 GSK3A GSTM2 H3-3A H3-3B HAUS6 HAUS7 HDAC1 HMGB4 HMMR HSCB HSP90AA1 HSPA2 HSPA8 HTT IFT20 IFT80 IFT81 IGFBP4 INPP1 INPP4B IPO5 IRAK1BP1 KCTD16 KIAA0319 KIAA0408 KIAA0753 KIF11 KIF13A KIF14 KIF20B KIF23 KIF2B KIF3A KIF3B KIFAP3 KIFC3 KPNB1 KRT18 LATS1 LCA5 LDLRAP1 LGALS3BP LGI2 LIPT2 LRRC45 LRRC7 LRRCC1 MACROH2A1 MAEA MAP1A MAP2K1 MAP2K2 MAP4 MAPK1 MAPK14 MAPK3 MAPK9 MAPRE1 MAPRE2 MAPT MDH1 MKKS MLF1 MMP14 MTUS2 MYCBP MYH15 MYO1G MYO5A MYO6 NAA11 NAE1 NAF1 NAGLU NBEA NDE1 NDEL1 NDRG1 NDRG2 NEDD1 NEK6 NEURL4 NFU1 NHERF1 NIN NINL NME1 NME2 NME7 NPM1 NUDT5 NUP62 NUP85 ODF1 ODF2 OFD1 OGT OLA1 PAFAH1B1 PAK1 PARP1 PCDHB15 PCDHGA1 PCM1 PCNT PCYT2 PDCD6IP PDE4D PDE8B PGD PGLS PIK3R1 PKD2 PKD2L1 PLA2G6 PLBD2 PLEKHA7 PLEKHH1 PLK1 PLK4 PNPLA7 POC1A POC1B POC5 PPP1CA PPP1CB PPP1CC PPP1R11 PPP1R12A PPP1R2 PPP2CA PPP2CB PPP2R1A PPP4C PPP4R1 PRKACA PRKAR2A PRKAR2B PRKD1 PRKD2 PRKD3 PROM1 PSEN1 PSMA1 PSMB4 PSMD1 PSMD2 PSME1 PSME2 PTAR1 PTK2B PXN QRSL1 RAB11FIP5 RAB15 RAB23 RAB3GAP1 RAB3IP RAB6A RAB8A RABEP1 RAN RANBP9 RANGAP1 RAP1GAP2 RAPH1 RBM39 RIOK3 ROCK2 RPAP3 RPGR RPGRIP1L RPIA RPS27A RTTN RUVBL1 RUVBL2 SASS6 SBDS SCLT1 SCRIB SCYL1 SEPTIN12 SEPTIN7 SEPTIN9 SERPINB5 SERPINB6 SERPINC1 SF3B3 SFI1 SIRT2 SKA1 SKP1 SLC8A3 SMAD4 SMC3 SPAG4 SPAG8 SPATA6 SPATC1 SPICE1 SSNA1 SSX2IP STARD9 STAT3 STIL STK3 STK38L STX8 STXBP1 SUMF2 SUN2 SYK SYTL4 TACC2 TAPT1 TBC1D31 TBCEL TCHP TCP1 TECTA TEK TEKT3 THG1L TLN1 TMED5 TMEM209 TNKS TNPO1 TOM1 TOP2A TPP2 TRAF5 TRIM2 TRIP11 TRNT1 TSC1 TSGA10 TSKS TSPYL5 TSSK1B TSSK2 TTC19 TTC8 TUBA1A TUBA4A TUBE1 TUBG1 TUBGCP2 TUBGCP3 TUBGCP5 UBA1 UBE3A UMOD UQCRH URGCP UXT VASH1 VAV3 VPS37A WDR35 WDR37 WDR90 WDTC1 XPNPEP1 XPO1 XPO7 YIF1A YWHAB YWHAE YWHAG YWHAQ ZNRD2 ZW10
Column: 41467_2023_44411_MOESM5_ESM.xlsx-Completed_Proteins-Protein_Name
Caption: 1.00 (a median of 0.99 with a lower 1.5 interquartile of 0.91) (Supplementary Data **2**)  Supplementary Dataset 2

Paper: PMC10761967
